Paper: PMC12070577
Gene lists read by software from the paper's tables and supplementary files (Rummagene). Names were converted to human gene symbols, whatever the organism studied; row order is not kept.

Column: 12879_2025_11078_MOESM2_ESM.xlsx-Supp_Table_8-Supp_Table_8_The_summary_statistics_of_differential_polyadenylation_DP_analysis_using_linear_mixed-effects_regression_lmer
Genes (1462): ABHD17A ABI1 ABRACL ABTB1 ACP1 ACSL1 ACTB ACTG1 ACTR2 ACTR3 ADA2 ADAM8 ADAR ADD1 ADIPOR1 ADM ADORA2A ADRM1 AGFG1 AGPAT1 AGTRAP AIDA AIF1 AIP AKIRIN2 ALAS2 ALDOA ALKBH7 ALOX5 ALOX5AP ALPL ANAPC11 ANAPC16 ANXA1 ANXA11 ANXA2 ANXA3 ANXA5 AOAH AP1S2 AP2M1 AP2S1 APEH APLP2 APOBEC3A APOL6 APRT AQP9 ARAP1 ARF1 ARF3 ARF4 ARF5 ARF6 ARHGAP15 ARHGAP25 ARHGAP30 ARHGAP45 ARHGDIA ARHGDIB ARHGEF1 ARHGEF18 ARL6IP1 ARL6IP4 ARL6IP5 ARL8A ARLN ARPC1B ARPC2 ARPC3 ARPC4 ARPC5 ARRB2 ASCC2 ATF4 ATF6 ATG3 ATP1B3 ATP2A3 ATP5F1A ATP5F1B ATP5F1D ATP5F1E ATP5MC2 ATP5MC3 ATP5ME ATP5MF ATP5MG ATP5MJ ATP5PB ATP5PD ATP5PF ATP5PO ATP6AP2 ATP6V0B ATP6V0C ATP6V0D1 ATP6V0E1 ATP6V1B2 ATP6V1D ATP6V1E1 ATP6V1G1 AUP1 AZI2 B2M B4GALT1 BABAM2 BACC1 BANF1 BBLN BCAP31 BCL2A1 BCL3 BECN1 BEST1 BIN1 BIN2 BLOC1S1 BLVRA BLVRB BNIP2 BNIP3L BPGM BRI3 BRK1 BSG BST1 BST2 BTF3 BTG1 BZW1 C11orf58 C11orf68 C11orf98 C12orf57 C14orf119 C15orf40 C16orf54 C18orf32 C19orf38 C19orf53 C2CD3 C5AR1 C6orf62 C9orf78 CACYBP CALCOCO2 CALM1 CALM2 CALM3 CALR CAP1 CAPN1 CAPN2 CAPNS1 CAPZA1 CAPZB CARD16 CARD19 CASP1 CASP4 CAST CBX3 CCDC124 CCDC69 CCDC85B CCL5 CCM2 CCND3 CCNDBP1 CCNI CCR7 CCT3 CCT4 CCT5 CCT6A CCT7 CCT8 CD14 CD164 CD177 CD302 CD36 CD37 CD3D CD3E CD3G CD44 CD46 CD47 CD48 CD52 CD53 CD59 CD63 CD68 CD7 CD74 CD79A CD81 CD99 CDC123 CDC34 CDC42 CDC42SE2 CDIPT CDKN2D CDV3 CEBPB CEBPD CELF2 CFD CFL1 CFP CHCHD10 CHCHD2 CHI3L2 CHMP1A CHMP2A CHMP5 CHPT1 CKLF CLDN10 CLDND1 CLEC2B CLIC1 CLTA CMTM7 CNBP CNIH4 CNN2 CNP CNPY3 COLGALT1 COMMD6 COMMD9 COMT COPE COPZ1 CORO1A CORO1B CORO1C COTL1 COX17 COX4I1 COX5A COX5B COX6A1 COX6B1 COX6C COX7A2 COX7A2L COX7B COX7C COX8A COXFA4 CPNE1 CPNE3 CRBN CREG1 CRIP1 CRLF3 CRLS1 CSDE1 CSF2RB CSF3R CSK CSNK1A1 CSNK2B CSRP1 CST3 CST7 CSTA CSTB CTDNEP1 CTDSP1 CTSA CTSB CTSC CTSD CTSH CTSS CUTA CXCR1 CXCR2 CYB5R1 CYBA CYBB CYBC1 CYFIP2 CYRIB CYSTM1 DAD1 DAZAP2 DBI DBNL DCAF12 DCXR DDOST DDT DDX5 DEFA1 DEFA1B DEFA3 DEK DENND10 DENND2D DIAPH1 DMTN DNAJA1 DNAJA2 DNAJB1 DNAJC25-GNG10 DNAJC8 DNM2 DTX3L DUSP1 DYNLL1 DYNLRB1 DYNLT1 DZIP1 ECH1 EDF1 EEF1A1 EEF1B2 EEF1D EEF1G EEF2 EFHD2 EGLN2 EHBP1L1 EHD1 EID1 EIF1 EIF1B EIF2AK1 EIF2S1 EIF2S2 EIF2S3 EIF3C EIF3CL EIF3D EIF3E EIF3F EIF3G EIF3H EIF3J EIF3K EIF3L EIF3M EIF4A1 EIF4A2 EIF4E3 EIF4G2 EIF4H EIF5 EIF5A EIF6 ELF1 ELOB ELOC ELOVL5 EMC3 EMC4 EMP3 ENO1 EPS15 EPSTI1 ERH ERP29 ESD ETHE1 EVI2A EVI2B EVL EWSR1 EZR F8A1 F8A3 FAAP20 FAM107B FAM89B FAM8A1 FAU FCER1G FCGR1A FCGR2A FCGR3A FCGR3B FCGRT FCN1 FDFT1 FERMT3 FGD3 FGFR1OP2 FGL2 FGR FIS1 FKBP15 FKBP1A FKBP8 FLI1 FLNA FLOT1 FLOT2 FLT3LG FMNL1 FOS FPR1 FPR2 FTH1 FTL FUNDC2 FURIN FXYD5 FYB1 GABARAP GABARAPL2 GANAB GAPDH GATD3 GBP1 GCA GDI2 GFUS GHITM GID8 GIMAP1 GIMAP1-GIMAP5 GIMAP2 GIMAP4 GIMAP5 GLIPR1 GLIPR2 GLRX5 GLUD1 GLUL GMFG GNA13 GNAI2 GNAS GNB1 GNB2 GNG10 GNG2 GNG5 GNLY GNS GOLGA7 GP1BB GP9 GPBP1L1 GPI GPSM3 GPX1 GPX4 GRB2 GRINA GRK2 GRK6 GRN GRSF1 GSPT1 GSTK1 GSTO1 GSTP1 GTF2A2 GTF2I GTF3C6 GUK1 GYG1 GYPC GZMA H1-10 H2AC18 H2AC19 H2AC6 H2AJ H2AZ1 H2AZ2 H2BC12 H2BC12L H3-3A H3-3B H4C9 HADHA HADHB HAPSTR1 HAUS4 HAX1 HBM HBP1 HCK HCST HDAC1 HDDC2 HDGF HEBP2 HEXB HHEX HIGD1A HINT1 HK1 HK3 HLA-A HLA-B HLA-C HLA-DMA HLA-DPA1 HLA-DPB1 HLA-DQA1 HLA-DRA HLA-DRB1 HLA-DRB5 HLA-E HLA-F HM13 HMGA1 HMGB1 HMGB2 HMGN1 HMGN2 HMGN4 HNRNPA1 HNRNPA1L2 HNRNPA2B1 HNRNPC HNRNPD HNRNPF HNRNPH2 HNRNPK HNRNPUL1 HP HPCAL1 HPS1 HSBP1 HSD17B11 HSP90AA1 HSP90AB1 HSPA1A HSPA1B HSPA5 HSPA8 HSPB1 HSPE1 ID2 IDH2 IDI1 IER2 IFI30 IFI35 IFI6 IFITM1 IFITM2 IFITM3 IFNGR2 IGBP1 IGLL5 IGSF6 IK IKZF1 IL10RB IL16 IL1RN IL2RG IL32 IL4R IL6ST IL7R ILF2 ILK IMPA2 INPP5D INPP5K IQGAP1 IQSEC1 IRF1 IRF2 IRF3 IRF7 IRF9 ISCU ISG15 ISG20 IST1 ITGB1 ITGB2 ITM2B ITPRIP JAGN1 JAML JOSD2 JPT1 JTB JUNB JUND KARS1 KCMF1 KCNAB2 KCNJ15 KDELR1 KDELR2 KIF2A KLF13 KLF2 KLF6 KRT10 LAMP1 LAMP2 LAMTOR1 LAMTOR2 LAMTOR4 LAMTOR5 LAPTM4A LAPTM5 LASP1 LAT2 LBHD1 LCK LCP1 LCP2 LDHA LDHB LDLRAP1 LEPROTL1 LGALS1 LGALS3 LGALS3BP LGALS9 LILRA2 LILRA5 LIMD2 LIMK2 LITAF LMAN2 LOC102724594 LRCH4 LRG1 LRP10 LRRC25 LSM14A LSM3 LSM6 LSM8 LSP1 LST1 LTA4H LTAP1 LTB LY6E LYL1 LYN LYPLA1 LYZ MACROH2A1 MAD1L1 MAGOH MAP1LC3B MAP1LC3B2 MAP2K2 MAP2K3 MAP3K1 MAPRE1 MARCHF7 MARCHF8 MARCKSL1 MARK3 MAT2A MAT2B MAX MBD3 MBNL1 MBOAT7 MBP MCEMP1 MCL1 MCTS1 MDH2 MED25 MED28 MED4 MEGF9 METTL9 MFF MFNG MGAT1 MGST3 MIEN1 MIF MKNK2 MKRN1 MLX MMADHC MMP25 MNDA MOB1A MOB3A MOB4 MORF4L1 MOSPD3 MPC2 MPEG1 MPG MPP1 MRFAP1 MRPL11 MRPL51 MRPL53 MRPS16 MS4A4A MSL1 MSN MSRB1 MT-ATP6 MT-ATP8 MT-CO1 MT-CO2 MT-CO3 MT-CYB MT-ND1 MT-ND2 MT-ND3 MT-ND4 MT-ND4L MT-ND6 MT2A MTCH2 MTHFD2 MTPN MTX1 MVP MXD1 MXD4 MYADM MYD88 MYDGF MYH9 MYL12A MYL12B MYL6 MYO1G MZT2A MZT2B NAA38 NACA NADK NAMPT NAP1L1 NAP1L4 NAPA NBDY NCAPH2 NCF1 NCF2 NCF4 NCK2 NCOA4 NDFIP1 NDUFA1 NDUFA11 NDUFA12 NDUFA13 NDUFA2 NDUFA3 NDUFA6 NDUFA7 NDUFAB1 NDUFAF3 NDUFB1 NDUFB10 NDUFB11 NDUFB2 NDUFB4 NDUFB8 NDUFB9 NDUFC1 NDUFS3 NDUFS5 NDUFS6 NDUFS7 NDUFS8 NDUFV2 NECAP2 NEDD8 NELFB NFAM1 NFE2 NHERF1 NICOL1 NKG7 NME1-NME2 NME2 NMI NONO NOP10 NOP53 NOSIP NOTCH2 NPM1 NR1H2 NRBF2 NRGN NSA2 NSFL1C NSMCE1 NT5C3A NUDT4 NUTF2 OAS1 OAS2 OASL OAZ1 OAZ2 ODC1 OPTN ORAI1 ORMDL2 OSER1 OST4 OSTC OSTF1 OTUB1 OXA1L P2RY13 PA2G4 PABPC1 PAIP2 PAK2 PAPOLA PARK7 PARP12 PARP14 PARVG PCBP1 PCBP2 PCMT1 PCNA PCNP PDCD10 PDCD2 PDCD6 PDIA4 PDIA6 PDLIM2 PDLIM7 PECAM1 PEF1 PF4 PFDN5 PFN1 PGAM1 PGAM4 PGD PGK1 PGRMC1 PGS1 PHB1 PHB2 PHC2 PHF11 PHOSPHO1 PIK3AP1 PIK3R5 PIM1 PIM3 PIP4K2A PKM PLAAT4 PLAC8 PLBD1 PLEK PLEKHO1 PLEKHO2 PLIN3 PLP2 PLSCR1 PLXDC2 PLXNC1 PMVK PNRC1 PNRC2 POLD4 POLR1D POLR2E POLR2G POLR2J POLR2K POLR2L POMP PPA1 PPA2 PPBP PPDPF PPHLN1 PPIA PPIB PPM1A PPP1CA PPP1CB PPP1R14B PPP1R18 PPP1R7 PPP1R9B PPP2R3C PPP2R5C PPP4C PPP4R2 PPT1 PRDX1 PRDX2 PRDX5 PRDX6 PRELID1 PRF1 PRKACA PRKAR1A PRKCB PRKCSH PRMT1 PRMT2 PRNP PROK2 PRR13 PRRC2A PSAP PSMA1 PSMA2 PSMA3 PSMA4 PSMA5 PSMA6 PSMA7 PSMB1 PSMB10 PSMB2 PSMB3 PSMB4 PSMB5 PSMB6 PSMB7 PSMB8 PSMB9 PSMC2 PSMC5 PSMD13 PSMD6 PSMD7 PSMD8 PSME1 PSME2 PSMF1 PSMG2 PTBP3 PTEN PTGES3 PTK2B PTMA PTOV1 PTP4A1 PTP4A2 PTPN18 PTPN6 PTPRC PTPRCAP PTTG1IP PUF60 PXN PYCARD PYGL PYURF QPCT R3HDM4 RAB10 RAB11A RAB11FIP4 RAB18 RAB1A RAB32 RAB5IF RAB7A RAB8A RAB8B RABAC1 RABGAP1L RAC1 RAC2 RACK1 RAD21 RAD23A RALB RALBP1 RALY RAN RAP1A RAP1B RASSF5 RBCK1 RBL2 RBM3 RBM38 RBM39 RBM4 RBM42 RBMX RBX1 RCSD1 RER1 RETN REXO2 RFXANK RGS10 RGS14 RGS18 RGS19 RGS2 RHOA RHOC RHOG RHOH RIGI RIPOR2 RMC1 RNASE2 RNASEH2C RNASEK RNF10 RNF130 RNF149 RNF167 RNF181 RNF187 RNF24 RNF44 RNF7 RNPEPL1 RNPS1 ROMO1 RPL10 RPL10A RPL11 RPL12 RPL13 RPL13A RPL14 RPL15 RPL17 RPL17-C18orf32 RPL18 RPL18A RPL19 RPL21 RPL22 RPL23 RPL23A RPL24 RPL26 RPL27 RPL27A RPL28 RPL29 RPL3 RPL30 RPL31 RPL32 RPL34 RPL35 RPL35A RPL36 RPL36A RPL36AL RPL37 RPL37A RPL38 RPL39 RPL4 RPL41 RPL5 RPL6 RPL7 RPL7A RPL8 RPL9 RPLP0 RPLP1 RPLP2 RPN1 RPN2 RPS10 RPS10-NUDT3 RPS11 RPS12 RPS13 RPS14 RPS15 RPS15A RPS16 RPS17 RPS18 RPS19 RPS2 RPS20 RPS21 RPS23 RPS24 RPS25 RPS26 RPS27 RPS27A RPS27L RPS28 RPS29 RPS3 RPS3A RPS4X RPS5 RPS6 RPS6KA1 RPS7 RPS8 RPS9 RPSA RPSA2 RSL24D1 RTF2 RTN3 RTN4 RTRAF RXRA S100A10 S100A11 S100A12 S100A4 S100A6 S100A8 S100A9 S100P S1PR1 S1PR4 SAMD9 SAMHD1 SAP18 SAR1A SARAF SARS1 SASH3 SAT1 SCAND1 SCIMP SCO2 SDCBP SDF4 SDHB SDHD SEC11A SEC13 SEC14L1 SEC22B SEC61B SEC61G SEC62 SECTM1 SELENOT SELENOW SELL SELPLG SEPHS2 SEPTIN1 SEPTIN2 SEPTIN6 SEPTIN7 SEPTIN9 SERBP1 SERF2 SERP1 SERPINA1 SERPINB1 SERPINB9 SET SF3B5 SF3B6 SFPQ SH3BGRL SH3BGRL3 SH3BP2 SH3GLB1 SHARPIN SHISA5 SHKBP1 SIAH2 SIPA1 SIRPA SKP1 SLBP SLC11A1 SLC25A11 SLC25A3 SLC25A37 SLC25A39 SLC25A5 SLC25A6 SLC2A3 SLC38A5 SLC44A2 SLC66A2 SLC7A7 SMAD2 SMAP2 SNAP23 SNCA SNF8 SNRPB SNRPC SNRPD2 SNRPD3 SNRPE SNRPN SNU13 SNX1 SNX11 SNX17 SNX18 SNX3 SNX5 SNX6 SOCS3 SOD1 SOD2 SORL1 SP100 SPCS1 SPCS2 SPG21 SPI1 SPINT2 SQOR SQSTM1 SRA1 SRGN SRP14 SRP19 SRP9 SRPK2 SRSF2 SRSF3 SRSF9 SSBP1 SSR2 SSR4 SSU72 ST13 ST6GAL1 STAT1 STAT3 STAT5B STK10 STK17A STK17B STK4 STK40 STMN1 STMP1 STOM STRADB STX11 STX7 STXBP2 STYXL1 SUB1 SUMO1 SUMO2 SUMO3 SUN2 SURF1 SURF4 SYF2 SYNGR2 SZRD1 TAF10 TAGAP TAGLN2 TALDO1 TAP1 TBC1D10C TBCA TBCB TCEA1 TDP2 TENT5C TERF2IP TFDP1 TGFB1 TGFBR2 TGOLN2 THEMIS2 THOC7 TIMM17B TIPE2 TKT TLE5 TLN1 TLR4 TMA7 TMBIM1 TMBIM4 TMBIM6 TMC6 TMED2 TMED9 TMEM120A TMEM123 TMEM14B TMEM160 TMEM167A TMEM179B TMEM183A TMEM205 TMEM230 TMEM248 TMEM250 TMEM258 TMEM59 TMEM71 TMSB10 TMSB4X TMUB2 TNFAIP2 TNFAIP8 TNFRSF10C TNFRSF14 TNFRSF1A TNFRSF1B TNFSF10 TNFSF13B TNIP1 TOM1 TOMM22 TOMM6 TOMM7 TOP1 TPGS1 TPI1 TPM3 TPM4 TPST2 TPT1 TRADD TRAF3IP3 TRAFD1 TRAM1 TRAPPC1 TRAPPC2L TRAPPC5 TRIM14 TRIM22 TRIM28 TRIP12 TRIR TRMT112 TRPC4AP TRPV2 TSEN34 TSPAN14 TSPO TSR3 TUBA1A TUBA1B TUBB TUFM TUSC2 TWF2 TXN TXNIP TXNL4A TYMP TYROBP U2AF1 UBA2 UBA52 UBALD2 UBB UBC UBE2B UBE2D1 UBE2D3 UBE2F UBE2I UBE2J1 UBE2K UBE2L3 UBE2L6 UBE2M UBE2N UBE2R2 UBE2V1 UBE2Z UBL5 UBXN11 UCP2 UFC1 UFD1 UNC93B1 UPP1 UQCR10 UQCR11 UQCRB UQCRC1 UQCRFS1 UQCRH UQCRQ USP10 USP15 UXT VAMP2 VAMP5 VAMP8 VASP VCAN VCF1 VDAC1 VIM VKORC1 VNN2 VPS28 VPS29 VPS35 VPS51 VSIR VTA1 VTI1B WAS WASF2 WBP2 WDR1 WDR45 WDR83OS WDTC1 WIPF1 XPO6 XRCC6 YBX1 YBX3 YIF1B YIPF3 YPEL3 YPEL5 YTHDF2 YWHAB YWHAE YWHAH YWHAQ YWHAZ YY1 ZFAND5 ZFAND6 ZFP36 ZFP36L1 ZFP36L2 ZNF207 ZNF655 ZNG1A ZNHIT1 ZYX
